Paper: PMC12206810 (part 2 of 2)
Source: Rummagene, which extracts columns of genes from supplementary tables. Genes are given as human symbols even where the study used another organism, and not in the table's order.

Column: Table_4.xlsx-GWAS_exclusive_genes-ADGRD1
Genes (24): HLA-DQB1, OPCML, MACIR, SCFD1, SUSD2, CAMK1G, TNIP1, SLC9A8, LHX8, IDE, CTNND2, PTPRN2, ITGA9, DPP6, CFAP410, ERICH6B, ERGIC1, IQCF1, ZNF746, MOB3B, CLCN3, TIAM1, ALCAM, MOBP

Column: Table_4.xlsx-ALS-genes_included_all_Dbs-genes
Genes (272): GLB1, NPY, ABCC8, NEFL, AOX1, ST3GAL6, C7, RAB38, ME1, GC, TIA1, SQSTM1, MFSD8, ACKR3, TBK1, CTNND2, ERLIN1, MAPK1, ADCYAP1, IL6, SOD1, NOS3, CHI3L1, P4HB, SLCO1A2, STK39, LCT, CAMK1G, PLEC, KIFAP3, GPT, LEP, ATXN1, PON3, RUNX2, GRN, UNC13A, LIPC, GSTO2, NEFM, JAG2, UBTD2, ABCC9, LRP10, KCNIP3, AGT, PTPRT, MAPK8, LHX8, TAF15, PXK, CAV1, PDYN, ZNF704, VRK1, INPP5B, FCGR3A, SLC18A2, IL1B, TPH2, PPARGC1A, HNMT, GPNMB, HLA-DRB5, SIGMAR1, DPP6, GNE, WASHC3, PRPH, RAB29, MYH9, SLC9A8, PYY, FIG4, CHIT1, SFPQ, SETX, CYP1A2, GGNBP2, BICD2, ITM2B, ITGB2, NRXN3, SMARCA5, SIRT3, ENO2, TNFSF10, HFE, ACSL1, SPG7, MAOB, VAPB, CAT, MBP, UBQLN2, SYNE1, OPCML, ATP7A, SH3TC2, GBA1, TUBA4A, KIF5A, ALCAM, SELE, OPTN, GDF15, CAPZA1, ELP3, FGB, VEGFA, STMN2, RNF13, XIRP2, ADGRD1, CS, MATR3, CAMTA1, SCAF4, OGG1, GLA, AIF1, NIPA1, FNBP1, TFG, TNFRSF1B, ANXA11, SPTLC1, SUSD2, SPAST, MMP9, HSPA5, RBM45, GLE1, FMO1, OXR1, TRPM7, MAPT, SCFD1, HNRNPA1, TNF, TNFRSF1A, ATM, STN1, IGHMBP2, PDIA2, CACNA1H, MAP2, RTN4R, CYLD, ODAD2, TIAM1, DDHD1, ZNF746, PCSK2, MFN2, DCTN1, CRP, HSPB1, NEFH, CHRNA3, IQCF1, CHMP2B, RAPGEF2, HLA-DRB1, TARDBP, CHRNA4, HLA-DRA, TNFAIP1, H4C1, SREBF1, IL6R, UCHL1, CNTN4, ATXN2, IL18RAP, PVR, ARHGEF28, TYW3, MMRN1, RAPGEF5, PFN1, SLC39A6, PARK7, MOBP, SCN4A, ADARB1, CXCR4, CCL2, RNASE4, CCNF, SARM1, SCN7A, SLC11A2, SCUBE2, CXCL12, ZDHHC6, LMNA, HMOX1, GARS1, MTHFSD, MIA, VCP, GPX3, MACIR, CD34, PAH, ERBB4, SUN3, CFAP410, TMEM106B, ATP13A2, DAO, ERGIC1, GPT2, KCNIP1, GBE1, PTPRN2, PCNX1, TPH1, TREM2, ANG, CLCN3, TYROBP, WDR35, PLEKHG5, IL18, AFMID, TRIP11, BDNF, MAP3K4, CAPG, TSBP1, CEBPD, G2E3, SLC52A3, ACSL5, NQO1, ALS2, SCNN1A, IL17A, SUMO4, TNIP1, NEK1, PABPC1, SPG11, CHCHD10, WASHC5, CHI3L2, HNRNPK, IDE, NT5C3B, KANK1, KCNJ11, TMT1A, SS18L1, LILRA2, FGF21, TFAM, UNC13B, SLC52A2, MTF1, HNRNPA2B1, HLA-DQB1, GZMB, MEF2C, CX3CR1, MOB3B, ERICH6B, IL10, HGF, ITGA9, FUS

Column: Table_4.xlsx-Combined_dbs_300_genes-Genes
Genes (274): ERICH6B, NPY, MFN2, DCTN1, ITM2B, GLB1, MYH9, ACKR3, GDF15, UCHL1, AGT, SLC52A3, CX3CR1, SCFD1, BICD2, SFPQ, ENO2, ATP13A2, CFAP410, HNRNPA2B1, MAPT, ANXA11, SUSD2, P4HB, ABCC8, ACSL5, CS, TNF, GARS1, TSBP1, MOB3B, ANG, NIPA1, TMT1A, AIF1, NQO1, ATXN1, PARK7, TNFRSF1B, CACNA1H, RAB29, SH3TC2, HLA-DQB1, TFAM, VEGFA, TBK1, FNBP1, FMO1, GPT, SETX, OGG1, TIA1, PABPC1, GSTO2, CAPG, MOBP, TNFAIP1, NEFH, GPX3, CHI3L1, OPTN, WASHC3, NEFL, PDIA2, CCNF, RTN4R, ZNF746, IGHMBP2, ATXN2, SCUBE2, RBM45, UNC13A, FGF21, ST3GAL6, CHRNA4, SUMO4, VRK1, STK39, DPP6, TUBA4A, SLC18A2, MAOB, MAPK8, AFMID, PPARGC1A, TAF15, LHX8, HGF, C9orf72, RAPGEF2, HSPB1, PDYN, ALS2, CXCR4, AOX1, MBP, GBE1, SCNN1A, PRPH, LIPC, IL6, OPCML, TPH1, TREM2, VCP, IL6R, SS18L1, JAG2, SREBF1, RNF13, ITGB2, ACSL1, G2E3, ERLIN1, NT5C3B, OXR1, SCAF4, PYY, FIG4, TIAM1, MMRN1, VAPB, TNFSF10, FUS, CAMK1G, CHRNA3, HNRNPK, NOS3, MATR3, CAV1, RAPGEF5, GPT2, SIGMAR1, UBTD2, HLA-DRB5, FCGR3A, KCNIP1, SARM1, ALCAM, SLCO1A2, SPG11, IDE, TPH2, IQCF1, CCL2, CNTN4, ZDHHC6, TRIP11, TARDBP, GLA, ADCYAP1, SLC52A2, NEFM, CYP1A2, ATP7A, IL10, GLE1, SUN3, RNASE4, MMP9, NEK1, GC, SPG7, TNFRSF1A, HFE, SPTLC1, ABCC9, SCN7A, PCNX1, IL18RAP, PFN1, LEP, CAPZA1, TMEM106B, STN1, ERGIC1, TYW3, HNMT, INPP5B, MEF2C, DDHD1, MTF1, HLA-DRA, CHCHD10, C7, MIA, SQSTM1, SYNE1, PTPRT, ERBB4, ADGRD1, LCT, GNE, STMN2, IL17A, MAPK1, CXCL12, KCNJ11, PCSK2, BDNF, GRN, WDR35, LMNA, GZMB, TFG, IL1B, KANK1, PAH, TYROBP, CLCN3, PLEC, SOD1, GBA1, HNRNPA1, PLEKHG5, ATM, FGB, GPNMB, RUNX2, XIRP2, SMARCA5, ELP3, MFSD8, TRPM7, CEBPD, ODAD2, CAMTA1, KIFAP3, ITGA9, CAT, MACIR, UBQLN2, MTHFSD, UNC13B, SLC39A6, ZNF704, CTNND2, IL18, SCN4A, ARHGEF28, SLC11A2, ME1, PON3, KIF5A, IFNA1, NRXN3, MAP3K4, PTPRN2, SPAST, DAO, WASHC5, CHI3L2, H4C1, CD34, GGNBP2, PXK, SELE, CRP, SLC9A8, HMOX1, LRP10, LILRA2, SIRT3, CHMP2B, MAP2, KCNIP3, PVR, TNIP1, HLA-DRB1, CHIT1, HSPA5, CYLD, ADARB1, RAB38

Column: Table_4.xlsx-Combined_dbs___5abstracts-Genes
Genes (71): TAF15, OPTN, FIG4, MAPT, VCP, NEK1, UNC13B, VEGFA, CHCHD10, C9orf72, PRPH, ATXN2, UBQLN2, PON3, TFG, NIPA1, ERBB4, FUS, PFN1, ANXA11, SFPQ, HNRNPA2B1, HNRNPK, CAT, SPG11, KIF5A, SPTLC1, CCNF, PARK7, MAPK1, ALS2, ATM, SQSTM1, MFN2, HSPB1, NEFH, DAO, SIGMAR1, TBK1, VAPB, CHIT1, SPAST, TMEM106B, TARDBP, TIA1, CHRNA4, SETX, STMN2, GLE1, SPG7, ARHGEF28, GBA1, VRK1, MATR3, IL6, ANG, PABPC1, TNF, HFE, TREM2, UNC13A, SOD1, HMOX1, ATXN1, CHI3L1, GPNMB, SS18L1, KIFAP3, HNRNPA1, NEFL, P4HB

Column: Table_5.xlsx-pubmed_rs_genes-gene
Genes (62): PPARGC1A, CNTN4, TSBP1, CYP1A2, ERCC6L2, SLC11A2, EIF4ENIF1, SCFD1, SLCO1A2, KCNJ11, UNC13A, SCNN1A, IL1B, RTN4R, SIRT3, SNCA, SOD1, ACSL1, STK39, TMEM106B, SCAF4, PXK, RNASE4, SIGMAR1, KIFAP3, CAT, SLC18A2, RBM45, CTSS, UBTD2, SREBF1, PTPRT, RUNX2, ACSL5, SMARCA5, RAB29, CAMTA1, TRIP11, ABCC8, CX3CR1, NEFH, ABCC9, DAB1, SIRT2, PCSK2, DISC1, INPP5B, LCT, STN1, GSTP1, MOBP, SCUBE2, TNFAIP1, HNRNPK, SDHB, TYW3, UNC13B, C7, VEGFA, RFK, DDHD1, RAB38

Column: Table_5.xlsx-clinvar_rs_genes-gene
Genes (44): SLC52A2, PFN1, C9orf72, DCTN1, ANXA11, FUS, ERLIN1, TARDBP, CCNF, CHRNA3, ALS2, TFG, TUBA4A, SPG11, HNRNPA2B1, NEK1, PARK7, SETX, SOD1, MATR3, FIG4, ERBB4, SLC52A3, SQSTM1, SYNE1, MAPT, KIF5A, HNRNPA1, SIGMAR1, PLEKHG5, RNASE4, CHCHD10, GRN, VAPB, CYLD, CHMP2B, OPTN, SPTLC1, TBK1, C19orf12, VCP, UBQLN2, DAO, ANG

Column: Table_5.xlsx-gwas_rs_genes-gene
Genes (36): SCFD1, SLC9A8, ADGRD1, ACSL5, KIFAP3, MACIR, IQCF1, MOBP, G2E3, CFAP410, CTNND2, PTPRN2, ITGA9, SUSD2, MOB3B, HLA-DQB1, CAMK1G, ZNF746, SOD1, TYW3, CAMTA1, UNC13A, ALCAM, OPCML, C9orf72, TIAM1, IDE, CLCN3, ERGIC1, SARM1, TNIP1, DPP6, ERICH6B, KIF5A, LHX8, TBK1

Column: Table_5.xlsx-ALS-variants_catalogue-genes
Genes (127): CAMTA1, UNC13B, ERCC6L2, ALS2, SLC9A8, RBM45, PARK7, CHRNA3, RTN4R, MACIR, RAB38, ERBB4, SREBF1, G2E3, SPTLC1, TBK1, ABCC8, C19orf12, TNFAIP1, RAB29, UNC13A, TUBA4A, ACSL1, SLC18A2, MOB3B, CFAP410, SCFD1, CAT, GRN, LCT, HNRNPK, SCAF4, SPG11, IQCF1, TMEM106B, SARM1, PCSK2, CHCHD10, PPARGC1A, ERLIN1, MOBP, C7, CNTN4, PFN1, NEFH, ANXA11, TFG, ACSL5, VEGFA, FUS, CYLD, SIRT3, KIFAP3, CAMK1G, TYW3, CTSS, LHX8, SLC52A2, GSTP1, SYNE1, SUSD2, IL1B, OPCML, UBTD2, VAPB, KIF5A, ITGA9, DCTN1, ZNF746, TRIP11, STK39, PLEKHG5, SNCA, TNIP1, PTPRT, ADGRD1, SETX, SDHB, KCNJ11, IDE, MATR3, ERGIC1, FIG4, UBQLN2, INPP5B, CHMP2B, ERICH6B, HNRNPA1, RNASE4, CYP1A2, SMARCA5, ABCC9, RUNX2, SIGMAR1, HLA-DQB1, NEK1, EIF4ENIF1, DDHD1, SIRT2, DISC1, VCP, CLCN3, TARDBP, SLC52A3, STN1, RFK, CCNF, CX3CR1, TSBP1, SCNN1A, TIAM1, SLC11A2, DPP6, PXK, DAO, PTPRN2, ALCAM, C9orf72, SOD1, SCUBE2, SQSTM1, CTNND2, DAB1, OPTN, HNRNPA2B1, SLCO1A2, MAPT

Column: Table_6.xlsx-gene_type_location_TF-Gene_Name; Table_6.xlsx-retrieved_data_UniProKB_SP-From
Genes (274): CYP1A2, SCN4A, AFMID, TNIP1, MMRN1, C19orf12, SUSD2, TYW3, SELE, TBK1, GLA, ELP3, TNFRSF1B, CAMK1G, ZNF704, ANXA11, CAT, SUN3, SPAST, TMEM106B, SUMO4, IL10, UBTD2, CAPG, HLA-DQB1, GGNBP2, OPCML, TMT1A, TSBP1, CHMP2B, LILRA2, HMOX1, RAPGEF2, MEF2C, CHRNA3, C7, WASHC5, KANK1, PABPC1, P4HB, TNF, NEFM, TREM2, PLEKHG5, GLB1, GZMB, PXK, WDR35, CACNA1H, SOD1, UBQLN2, BICD2, PARK7, ACSL1, STN1, HSPA5, RAB38, CTNND2, MAPK8, ITGB2, CLCN3, H4C1, CCNF, FGF21, NQO1, PAH, VRK1, SARM1, ZDHHC6, CXCR4, TNFAIP1, PYY, OGG1, MTF1, SETX, PLEC, CAMTA1, ATXN2, ADGRD1, CCL2, MATR3, ATP13A2, CHI3L1, SPG11, SLC52A3, ITM2B, TNFRSF1A, TUBA4A, OXR1, FGB, ABCC8, MAPK1, TPH2, CEBPD, INPP5B, SH3TC2, SLC9A8, LMNA, SCNN1A, GBE1, WASHC3, IDE, CRP, ODAD2, MOBP, TFG, IGHMBP2, STMN2, UNC13A, SQSTM1, HFE, MAPT, CAPZA1, IL6R, NEFH, DDHD1, GPNMB, CAV1, TRPM7, PON3, CHCHD10, HNRNPA2B1, XIRP2, G2E3, VEGFA, ENO2, UCHL1, ALS2, KCNIP3, OPTN, ARHGEF28, VAPB, SLC39A6, AIF1, MMP9, ABCC9, UNC13B, KIFAP3, GPX3, KCNIP1, LHX8, MTHFSD, TAF15, ACKR3, MYH9, MOB3B, IL17A, FCGR3A, PRPH, LRP10, TARDBP, AGT, GLE1, ATM, MBP, LCT, RAB29, SLC11A2, TIAM1, RNASE4, CNTN4, PTPRN2, IL18, HSPB1, MFN2, SIGMAR1, ERLIN1, TFAM, CHIT1, CD34, VCP, BDNF, ERBB4, NIPA1, ERGIC1, GSTO2, TIA1, HNRNPA1, IL1B, SREBF1, MFSD8, MACIR, C9orf72, NRXN3, PDIA2, CYLD, CXCL12, NEK1, NT5C3B, GDF15, SMARCA5, HGF, PTPRT, NEFL, SCFD1, PFN1, ATP7A, RTN4R, ALCAM, FNBP1, IQCF1, SFPQ, SLC52A2, AOX1, KCNJ11, TPH1, RNF13, SYNE1, MAP3K4, CHI3L2, GC, HLA-DRA, ST3GAL6, NOS3, ZNF746, PCNX1, PDYN, SLC18A2, FMO1, FIG4, JAG2, ANG, NPY, TYROBP, HLA-DRB5, ATXN1, RUNX2, GPT2, MAP2, GARS1, SCN7A, DAO, KIF5A, HNRNPK, SCAF4, SCUBE2, PPARGC1A, CX3CR1, LIPC, FUS, GNE, ACSL5, PCSK2, DCTN1, GPT, TNFSF10, GBA1, STK39, HNMT, IL18RAP, CHRNA4, ADARB1, SS18L1, CFAP410, CS, SPG7, HLA-DRB1, LEP, DPP6, GRN, MIA, SIRT3, IL6, ITGA9, SPTLC1, RBM45, TRIP11, ERICH6B, SLCO1A2, ME1, RAPGEF5, MAOB, ADCYAP1, PVR

Column: Table_8.xlsx-ALS-genes_systematic_review-ABCC8
Genes (273): SIRT3, TBK1, RUNX2, DDHD1, KCNIP1, ITM2B, TMEM106B, FIG4, KCNIP3, SUMO4, MMRN1, ACKR3, STN1, STMN2, FMO1, CTNND2, PLEC, MATR3, UBQLN2, INPP5B, WDR35, HSPB1, PAH, GDF15, SYNE1, IGHMBP2, TARDBP, LHX8, GRN, PCNX1, IL17A, RAB38, CHCHD10, ARHGEF28, CACNA1H, IDE, SQSTM1, GBE1, IL18, TUBA4A, PXK, IL18RAP, SETX, FNBP1, SLC11A2, MAP2, SLC18A2, SMARCA5, FGB, SREBF1, CLCN3, ERBB4, CX3CR1, VAPB, IL10, SPG7, AFMID, CAV1, ADARB1, VEGFA, FCGR3A, GARS1, HSPA5, SH3TC2, CHMP2B, SPAST, DPP6, PDYN, NEK1, ADGRD1, CAMTA1, SFPQ, BICD2, MFN2, MOB3B, PLEKHG5, SELE, IL6, PPARGC1A, ADCYAP1, TYROBP, TNFRSF1B, OPCML, TNFRSF1A, PRPH, CEBPD, UCHL1, SIGMAR1, GPNMB, CHIT1, ALS2, CHRNA4, ZNF746, NRXN3, TRPM7, CAT, TFG, G2E3, OPTN, VRK1, UNC13A, NQO1, MAOB, SCN4A, GZMB, JAG2, OXR1, CHRNA3, ACSL1, UBTD2, CAMK1G, CS, GBA1, RAB29, PTPRT, TNIP1, GGNBP2, TREM2, TPH2, SCFD1, HLA-DRB1, GNE, RNF13, ZDHHC6, PON3, MFSD8, ANXA11, GLB1, WASHC5, LEP, ITGB2, DCTN1, CAPZA1, NIPA1, XIRP2, NT5C3B, PARK7, GSTO2, SCUBE2, GPT2, MAPK8, NOS3, LIPC, DAO, KIFAP3, RNASE4, TIAM1, KANK1, ODAD2, VCP, SCN7A, PFN1, CAPG, HGF, RBM45, PDIA2, TNFAIP1, GLE1, SUSD2, MTHFSD, PYY, FUS, CHI3L1, ATM, SARM1, SS18L1, RTN4R, TNFSF10, UNC13B, ATXN1, GPT, SCNN1A, MOBP, CFAP410, ATP13A2, H4C1, MACIR, ERLIN1, HNRNPA1, ERICH6B, C9orf72, ABCC9, STK39, FGF21, SLC52A2, CCNF, NEFL, SLC52A3, MAPT, HLA-DRB5, CYP1A2, OGG1, PVR, RAPGEF2, HLA-DRA, ST3GAL6, AIF1, LRP10, MAPK1, CCL2, ERGIC1, GLA, ATXN2, C19orf12, ACSL5, CD34, MBP, CNTN4, GC, TFAM, TRIP11, HLA-DQB1, SLC39A6, MYH9, AOX1, LCT, HNRNPK, BDNF, TIA1, C7, TMT1A, MEF2C, WASHC3, AGT, MAP3K4, PCSK2, CXCL12, ZNF704, ATP7A, P4HB, CYLD, TYW3, HFE, KIF5A, TSBP1, PTPRN2, TNF, ME1, GPX3, KCNJ11, ANG, MMP9, LILRA2, RAPGEF5, SPG11, LMNA, ITGA9, MTF1, HMOX1, IL1B, HNRNPA2B1, ALCAM, TPH1, CRP, SOD1, SPTLC1, SUN3, SLCO1A2, HNMT, NEFM, IL6R, PABPC1, MIA, SCAF4, IQCF1, NPY, ENO2, NEFH, CHI3L2, ELP3, SLC9A8, CXCR4, TAF15

Column: Table_8.xlsx-RefMap_genes_Zhang_et_al-ABCA1
Genes (682): RHNO1, TENM4, RABL6, UBAP1, GRHPR, TMEM132D, SLC27A4, ABL1, RASEF, TBC1D2, MSANTD3-TMEFF1, TPM2, WFS1, TLE1, IER5L, DMRT3, HOXD8, PLAA, ERP44, ZNF483, DSG2, SLCO1B1, SLC44A1, CDKN1B, NOXA1, PDE3A, TUSC1, PLPP6, MORF4L1, FRMD8, ZMYND19, GBA2, SURF4, SWI5, SMC5, TOR2A, HOXD3, DPM2, FXN, DNAJA1, ROR2, LHX3, FXYD2, TOR1B, IDNK, PTPN3, GNAQ, TSPAN4, MAPKAP1, CCDC77, DNAJC25-GNG10, TMTC1, ABCA2, SVEP1, GOLM1, SBNO1, AGPAT2, RERG, CKS2, ZFAND5, GOLGA1, PPFIBP1, BRD3, GSE1, RPP25L, MSRA, NFIB, ODF2, GNA12, FRMPD1, NOP14, TRIM32, TRAPPC12, ZNF367, BMAL2, AUH, NME4, NAIF1, GNE, PACS1, TRMT10B, SLC14A2, CNTN5, FKBP15, GALNT18, GOLGA2, ZNF853, WDR31, POMT1, TMEM117, ADAMTS13, RESF1, GLIS3, TTC39B, CDC26, ACER2, TMEM268, EXT2, DNAI7, MAN1B1, WNK2, TRMO, ENTR1, ARPC5L, INHBE, SLC10A4, FANCC, PARVA, PIEZO1, GAPVD1, ZNF462, TMOD1, CHID1, TMEM132B, KLHL42, NAV2, FOCAD, AK8, GRIA4, TNS3, UBAC1, CRAT, ZNF618, WDR38, ENDOG, ABITRAM, POLR1E, SAMTOR, PTCH1, DNLZ, NPDC1, CSRNP2, FIBCD1, CCDC171, NINJ1, FNBP1, RAD23B, DENND1A, IPPK, NACC2, ANXA1, STX18, ST6GALNAC6, ASB4, SCAI, ATXN2, GALNT9, TPD52, NFIL3, TULP3, PHPT1, C9orf78, NCS1, GALNT12, ZNF79, LRP5, TBC1D13, BEST3, ORM2, ATXN1L, JAK2, CERCAM, RAB14, BNC2, SLC24A2, ALDH1A2, AK1, MLLT3, CHMP5, DECR2, ALDH1B1, RCL1, SRGAP1, COL15A1, TUBB4B, RXRA, CORO2A, CLIP2, RIC1, FUBP3, SEMA4D, RGS3, RFX3, TNRC18, LRRC8A, LIMA1, UAP1L1, EGR3, RAD52, NRXN1, DPYSL5, RALGPS1, SPIN1, APBA1, GNG10, ERMP1, NUP188, UHRF2, DENND4C, EGFL7, ISCA1, MEGF9, DCAF10, UNC13B, BABAM2, CNTRL, MAMDC4, MSANTD3, ZCCHC7, KIF13B, AJM1, ST8SIA3, ATP10A, RMI1, GTF3C5, POLE3, CFAP77, CCL27, PAEP, PMPCA, BRINP1, FAM219A, DNAAF5, ADAMTS7, EXOC4, GRIN1, GPSM1, MTERF2, TMED2, ATXN7L1, QSOX2, ECPAS, SEC16A, TOMM5, XPA, NTNG2, TRIM14, SLC4A8, EHMT1, PRUNE2, HS3ST4, EPB41L4B, NR6A1, HACD4, SNAI3, DPP7, QNG1, IFNK, ACO1, SURF2, GRAMD1B, ADAMTSL1, PSIP1, PAPPA, MAMDC2, INIP, GAS1, CRB2, SLC2A8, PLEKHB1, DDX31, CLTA, RC3H2, FRRS1L, TMEM203, USP20, KANK1, CARD19, ASTN2, GKAP1, SWAP70, CACNA1C, CCDC107, KYAT1, FREM1, SLC31A1, AMPH, MPPED2, TEX10, PTPA, GRM8, PABIR1, KCND2, VPS13A, LAMC3, HAUS6, MED27, MOB3B, STOM, RGS12, PUM3, KIAA1958, WHRN, TMTC2, C8G, APTX, C9orf153, FRYL, SLC2A13, ENTREP1, TRIAP1, COL5A1, ADGRD2, SMC2, FAM174B, CHST11, FAM120AOS, ANP32B, LPAR1, EXD3, GPR21, GABRA5, GAB2, SLC31A2, PPP6C, BIN3, CAVIN4, HECW1, TRPM3, SPTAN1, LURAP1L, RIMBP2, ALAD, NTRK2, SEMA3A, AOPEP, FKTN, GLS2, CFAP157, GPR107, MLANA, CEMIP2, UBASH3B, PTGES2, SUSD1, CYSRT1, ASS1, PAX6, SHANK2, GADD45G, TSPAN9, PPP1R26, LINGO1, FGD3, RBFOX1, RALGDS, PTPRN2, PKP2, RGP1, PTGDS, NEK6, CCND1, TNIP2, HNRNPK, MAD1L1, GLI3, SHISA9, SPOUT1, CACFD1, CLSTN3, RIGI, SKAP2, GRIN3A, PLIN2, NTM, ZDHHC21, TUT7, INTS15, PDCL, MAPK10, ZNF423, UBE2R2, PRPF4, LINGO2, DUSP6, DIPK1B, FARP2, SOCS2, MORN5, ANKRD18B, TMEM141, MEGF11, ASB6, HSPA5, KDM4C, SIGMAR1, VAV2, C9orf85, METTL8, COL27A1, RABEPK, DAB2IP, PLGRKT, RHPN1, GARNL3, LTBP3, S1PR3, SPACA9, PRRT2, REXO4, MYO5A, GLI1, ZBTB6, CRY1, PAXX, CTNNAL1, ZBTB5, FSD1L, RNF38, MTAP, MRPS2, DMRTA1, GALNT17, SCN8A, FAIM2, FRMD3, ALKBH8, TTF1, DDX55, CACNA1B, CDK20, TAS2R14, NIPSNAP3A, SETX, DENND5A, SEC61B, ITPRID1, TMEM250, UGCG, SNX29, MYOM1, RUSC2, ELP1, TOR1A, PAK1, KRAS, RRAGA, ECM2, SH3GL2, NPR2, TJP2, ZBTB34, NDUFA8, DNM1, AGTPBP1, DNAI1, RECK, OLFML2A, INPP5E, ZNF664, PRMT8, SARDH, NIBAN2, STXBP1, KIF27, PCSK5, MYORG, PCGF3, RABGAP1, MVB12B, LRSAM1, ETFRF1, RAPGEF1, RPL12, GDA, SLC71A2, JAZF1, FBRSL1, AKNA, NUP214, ADIPOR2, DMAC1, EEIG1, PRRC2B, PLPPR1, ERCC6L2, PSMB7, URM1, FAM193A, SNAPC4, MKLN1, SPMIP6, TNC, SLC8A1, TLN1, PRH2, CCDC180, D2HGDH, CARS1, NFX1, NTN4, TTLL11, UGP2, DAGLB, STX17, TDRD7, SLC75A1, SMARCA2, ERC1, NELFB, SNAPC3, UCK1, RNF216, CARNMT1, CDK5RAP2, TMEFF1, NELL1, ADGRD1, ZER1, AK3, CD9, RFK, TESK1, PTBP3, FICD, SNX30, FBXO10, IGFBPL1, LETMD1, PTGR1, CREB3, CENPP, XKR6, TMEM132C, MICAL2, SLC11A2, FAM120A, DYNC2I2, IFT74, FBXW5, FBXW2, VLDLR, PHF2, EDF1, GLIPR2, ZNG1A, DPH7, NSMF, HEMGN, CTSL, ALDH1L2, GATC, FPGS, DIRAS2, PAGR1, SHB, HGFAC, PHF19, NUDT2, POLE, GRIN2A, PTPRD, MRRF, CDC37L1, TMEM245, DOLPP1, TNPO3, KCNV2, ACSS3, RANBP6, PIERCE1, TSNARE1, CERS5, NOL6, SLC35D2, INVS, CNTFR, DAPK1, HDHD3, CFLAR, RAB21, DCTN3, MAP1LC3B, SRSF9, TMEM8B, ABTB3, ENG, FAT3, GLDC, BBLN, CAMSAP1, RHBDD1, WDR5, ST6GALNAC4, ELP4, MRPL50, OLFM1, TP53I11, STPG3, TSC1, ELAVL2, VCP, MPDZ, DOLK, CNTLN, MVP, RNF208, PTPN5, B4GALT1, GABBR2, ZBTB26, SLC2A14, SLC15A4, SMAGP, PBX3, RPL35, RBM18, RBMS2, SLC1A1, TBX3, GALT, BCL7C, GSN, HABP4, ATOSB, NSG1, SMCO4, PTPDC1, PSMC3, BAZ2A, CDKN2A, STK17A, FAM222A, PHYHD1, PALM2AKAP2, TOPORS, ANGPTL2, SLC25A25, IL11RA, AQP7, ATP6V1G1, SAPCD2, FGD6, DNAJC25, SH2D3C, DAZAP2, CMKLR1, SLC2A6, PGAP4, SECISBP2, GNAO1, SPPL3, CDKN2B, BRD10, BICD2, TLE4, SEPTIN2, FBP2, PTRH1, FBXW8, SLCO3A1, NTMT1, NAPEPLD, SND1, WDR7, ANAPC2, UBAP2, SURF6, TRAF2, ARRDC1, CEP78, PTGES, PSAT1, NDOR1, FANCG, EXOSC2, PLPP7, PIP5KL1, ZNF782, FBXO31, ERICH1, TXN, NXNL2, PHF24, SPATA31G1, SCARB1, C9orf72, CAAP1, ANO2, SHC3, CIZ1, ALG2

Column: Table_8.xlsx-Curated_genes_Eitan_et_al-ADAMTS20
Genes (257): BCL6, NEFM, ZFP64, DPP6, RANGAP1, PDE4B, VEGFC, PON3, HS3ST2, RNF6, ERBB4, DYNC1H1, VAPB, F7, ELAVL3, MAGI2, SYT9, EPO, SOX5, RNF19A, HNRNPA0, BBS9, CNOT1, TAFA5, HNRNPD, SUN3, TARDBP, IZUMO1R, DGKD, NELL1, TAF15, B4GALT6, SELL, DAB1, MTHFR, EHMT1, C9orf72, OGG1, EPHB3, ODR4, GRN, UTP6, GRB14, SS18L1, XPO1, TIA1, WNT9A, NEFL, KDR, ELL, HOXD8, NCBP2, ANG, NETO1, NOX4, NTM, OPTN, WDR1, CST3, SUSD1, ITGA2, HNRNPA1L2, MATR3, IKZF2, TMEM106B, PTPRT, UBQLN3, CHGB, TIAM2, SLC39A11, FHDC1, KTI12, ELAVL1, TUFT1, PFN2, GNG7, RBMS1, TRPM4, RAP1GAP2, ALK, EFEMP1, APEX1, TIAL1, G3BP2, EWSR1, SRRT, DHX38, PSPC1, VPS54, MSI2, ELAVL4, STARD13, HNRNPA1, SOD1, OR5B3, SLC11A2, SEMA6A, IQGAP2, DSC3, FMO1, ELAVL2, FGGY, RBM14, PARP8, NEK1, VDR, HNRNPH3, DBF4B, SMN1, SLC25A26, HNRNPA2B1, SFPQ, FEZF2, FBXO8, CHGA, SQSTM1, FUS, CNTN6, NT5C1A, PCSK5, WDR7, PLEKHO2, TUBA4A, UPF2, SPG11, SRCAP, C7orf57, UBQLN1, EIF5A, LIF, PSEN1, SPG7, SCN7A, FARS2, TCEA1, GEMIN2, HDAC10, CYP2D6, ZNF410, KRTAP21-2, XRCC1, SPAST, GRIA2, CDH13, HNRNPH1, SLC1A2, SHROOM3, NEFH, FOXA1, LUM, KIF13A, SNCG, SLCO3A1, GPR26, GPR132, RBFOX1, FOXA2, ASIC2, APOE, DAO, FOXK1, ITPR2, SMN2, ZNF778, NAIP, CSNK1G3, SSB, CHMP2B, PFN1, CHCHD10, CNTF, AMPH, VCP, PON2, CSTF2T, CGNL1, DOC2B, LIPC, G3BP1, ALS2, ALAD, NCBP1, DCTN1, FAM151A, ELP3, MBTPS1, CNTN4, VCL, VEGFA, ADARB1, PCP4, FOXF2, ZNF512B, DGKB, CRIM1, OMA1, TBC1D32, ARSG, PFN3, ATXN2, NCKAP5, SETD7, SETX, IL18RAP, DISC1, TBK1, ZNF746, CELF4, TXNRD1, RBM33, FIG4, GLT8D1, CCS, SLC1A1, BCL11B, DIAPH3, GRK3, LOX, CRYM, ADGRL3, PCF11, KIFAP3, RAN, DHFR, GYPC, SOD2, VEGFB, PRDM1, DAZAP1, PON1, RAMP3, MAPT, NFIA, SOX21, CDH22, COL4A1, IFT74, GLE1, HFE, HEXA, PVR, NOS3, PLXDC2, DNAJC7, CHRM1, PRPH, TMCC2, HNRNPAB, RNF14, ATP23, TACR2, HNRNPA3, SIGMAR1, FBXO15, AGT, UNC13A, IL2RB

Column: Table_9.xlsx-Table_DGIdb_results-Search_term; Table_9.xlsx-Table_DGIdb_results-Match_term; Table_9.xlsx-Table_DGIdb_results-Gene
Genes (111): SCNN1A, SCN7A, GLA, IL10, MBP, HLA-DQB1, PDYN, HLA-DRB5, TPH1, HNMT, TPH2, MAP2, HGF, CRP, CCL2, CAPG, IL6R, CXCL12, IL17A, GPT, GC, TNF, STK39, MOBP, HLA-DRB1, HSPB1, CACNA1H, FCGR3A, TARDBP, IL6, TUBA4A, MTF1, GDF15, DPP6, VCP, ITGB2, GZMB, SUMO4, DDHD1, HLA-DRA, ADCYAP1, ATXN2, ABCC9, CLCN3, ATP7A, CAT, SCN4A, CAV1, NPY, MAPK1, HNRNPA1, SREBF1, GBA1, SOD1, MAPK8, HMOX1, HSPA5, OPCML, FGF21, SQSTM1, MAOB, P4HB, CD34, SIGMAR1, TNFAIP1, LIPC, IL1B, MMP9, ERBB4, ATM, KCNJ11, CHRNA3, TBK1, ARHGEF28, OGG1, NQO1, STN1, ABCC8, CHRNA4, LEP, SLCO1A2, AGT, PABPC1, IL18, IDE, TNFRSF1A, SLC18A2, SPG7, FGB, LMNA, CYP1A2, CXCR4, KCNIP1, HFE, PDIA2, XIRP2, ENO2, SELE, DAO, BDNF, SIRT3, PAH, NOS3, PTGDR, GPNMB, FMO1, AOX1, MAPT, VEGFA, TNFRSF1B, FUS

Column: Table_10.xlsx-GSE183204-Gene_ID; Table_10.xlsx-GSE183204-Gene_Name
Genes (254): C7, ALS2, PLEC, SLCO1A2, ZDHHC6, SCN4A, ITM2B, CHIT1, BICD2, TBK1, CTNND2, DCTN1, MIA, MTHFSD, HMOX1, STN1, CHI3L1, GSTO2, WDR35, MAP2, PLEKHG5, ATP7A, LRP10, C9orf72, TAF15, GPX3, MBP, HSPA5, ST3GAL6, TNFSF10, CHI3L2, ANG, CLCN3, LMNA, FMO1, NQO1, ATXN1, G2E3, GRN, CHCHD10, NOS3, PVR, CAMK1G, SCNN1A, PXK, SUN3, LILRA2, NPY, PFN1, CXCL12, MFSD8, MAPT, MMRN1, IL18RAP, XIRP2, GNE, IL6, RUNX2, RAPGEF5, PTPRT, SLC18A2, IL18, RNF13, OPCML, INPP5B, HLA-DRB1, ATP13A2, NRXN3, SCUBE2, NIPA1, HLA-DQB1, SLC39A6, HGF, SQSTM1, SUSD2, PDIA2, ENO2, TYW3, TREM2, UNC13A, TPH2, ITGB2, NT5C3B, HNRNPA2B1, TIAM1, VAPB, CACNA1H, UBQLN2, AOX1, CAPG, HNMT, FCGR3A, KANK1, LEP, PCNX1, IL6R, MATR3, GBA1, CYP1A2, TFG, KCNJ11, PON3, SPAST, FNBP1, SOD1, ADGRD1, OGG1, PYY, ACKR3, GPT, SPG11, CAT, SLC9A8, LCT, SARM1, ZNF704, TNFAIP1, TUBA4A, MFN2, HFE, CS, SELE, SMARCA5, CCL2, GPNMB, ABCC9, CXCR4, TMEM106B, TYROBP, ERLIN1, SS18L1, SPTLC1, LIPC, UBTD2, ATXN2, PABPC1, MAPK8, TPH1, SLC11A2, P4HB, PRPH, ERGIC1, KIF5A, PPARGC1A, PAH, IL1B, SPG7, GPT2, MEF2C, TIA1, ZNF746, MOBP, RNASE4, KCNIP1, CHMP2B, GBE1, HLA-DRB5, MAPK1, VCP, ATM, MTF1, ALCAM, TNIP1, IL10, ACSL5, SREBF1, HSPB1, TNFRSF1A, TNFRSF1B, ANXA11, GLA, HNRNPA1, ME1, FUS, CNTN4, ADARB1, GLB1, IDE, GZMB, VRK1, TNF, SCN7A, HNRNPK, DAO, TMT1A, PDYN, CEBPD, CYLD, ERBB4, ITGA9, HLA-DRA, ARHGEF28, TFAM, GGNBP2, UCHL1, MAOB, GDF15, RTN4R, SCAF4, MAP3K4, PARK7, SUMO4, SYNE1, CCNF, SIRT3, CX3CR1, RBM45, ABCC8, SLC52A3, STK39, SETX, JAG2, OPTN, MOB3B, KCNIP3, NEFL, OXR1, TRIP11, C19orf12, ELP3, UNC13B, BDNF, NEFM, VEGFA, CAPZA1, KIFAP3, CAV1, SCFD1, TRPM7, MMP9, SFPQ, DDHD1, ADCYAP1, PTPRN2, SH3TC2, FIG4, STMN2, TARDBP, RAB38, RAB29, ACSL1, AIF1, IGHMBP2, CD34, MYH9, NEK1, SIGMAR1, NEFH, AFMID, CAMTA1, SLC52A2, RAPGEF2, DPP6, GLE1

Column: Table_10.xlsx-GSE124439-Gene_Name
Genes (267): SPG11, BICD2, MAPK8, SIRT3, C9orf72, STK39, WDR35, PARK7, ATP13A2, GLE1, KCNIP1, CCNF, TRPM7, SCNN1A, NOS3, RAB38, SETX, SYNE1, CHRNA4, SLC11A2, TNIP1, SPAST, ITGA9, RAPGEF2, IL18RAP, CD34, HSPA5, HLA-DRB5, MIA, SELE, PCSK2, IDE, CYP1A2, OPTN, DPP6, TNFRSF1B, GGNBP2, IL18, SLCO1A2, RBM45, PCNX1, FGF21, TIA1, ITM2B, LMNA, KCNIP3, MATR3, CACNA1H, ACSL1, HMOX1, STMN2, LEP, AIF1, CAV1, MMRN1, VAPB, ACKR3, NPY, SREBF1, UBTD2, IL1B, FUS, HLA-DQB1, CAMK1G, PVR, SUSD2, SCFD1, TNF, IL6R, PLEC, ERICH6B, GPX3, ABCC8, PABPC1, TNFSF10, SQSTM1, GSTO2, TPH2, TNFAIP1, LILRA2, CHI3L2, HNRNPA2B1, GDF15, CS, NT5C3B, TFAM, IGHMBP2, AGT, FIG4, ZNF704, P4HB, SUMO4, GBA1, MAPT, LRP10, RNF13, VCP, TMEM106B, GZMB, MBP, MOB3B, ENO2, PPARGC1A, SLC52A3, ME1, CXCL12, SPTLC1, OXR1, CTNND2, RNASE4, MFN2, PYY, FNBP1, ABCC9, WASHC5, PDYN, ATM, PDIA2, CAT, MAOB, MMP9, IL10, PFN1, GRN, UNC13B, XIRP2, STN1, HFE, IL6, FGB, JAG2, PTPRN2, TREM2, TUBA4A, SCN4A, PXK, HNMT, C19orf12, MAP3K4, TAF15, ALS2, ANXA11, TIAM1, CAMTA1, CCL2, OPCML, VEGFA, LHX8, TYW3, TFG, LIPC, KANK1, TPH1, MOBP, CAPG, ATXN1, ANG, SUN3, NEK1, MAPK1, RAPGEF5, CX3CR1, SFPQ, SPG7, GPNMB, MTHFSD, NEFH, NEFL, TMT1A, GLB1, UBQLN2, DAO, KIFAP3, PAH, ZNF746, CYLD, VRK1, OGG1, TARDBP, HSPB1, GC, RAB29, ARHGEF28, SLC39A6, TRIP11, HGF, SLC18A2, ALCAM, RTN4R, ADGRD1, HNRNPK, ADARB1, PON3, ACSL5, RUNX2, ATXN2, SMARCA5, FCGR3A, SLC9A8, PRPH, PTPRT, MYH9, CHMP2B, GPT2, SS18L1, ERGIC1, HNRNPA1, G2E3, BDNF, CXCR4, TNFRSF1A, WASHC3, NIPA1, CHIT1, TBK1, ST3GAL6, CRP, MEF2C, ITGB2, SARM1, CLCN3, SH3TC2, SCN7A, SIGMAR1, AFMID, TYROBP, INPP5B, SOD1, SLC52A2, HLA-DRB1, FMO1, NEFM, ZDHHC6, CEBPD, CAPZA1, CNTN4, ELP3, CHCHD10, C7, DDHD1, UNC13A, ERLIN1, LCT, DCTN1, CHRNA3, MFSD8, AOX1, GPT, HLA-DRA, UCHL1, PLEKHG5, MTF1, ERBB4, MAP2, SCAF4, ADCYAP1, NRXN3, IQCF1, GNE, ATP7A, GBE1, SCUBE2, GLA, KCNJ11, KIF5A, NQO1, CHI3L1

Column: Table_10.xlsx-Common_ALS_genes-Unnamed_0
Genes (28): ATP13A2, PXK, SETX, JAG2, ENO2, SMARCA5, CS, HLA-DRA, RTN4R, TFG, GLE1, FNBP1, CCNF, CHMP2B, DDHD1, SLC39A6, LRP10, PABPC1, TYW3, AIF1, HNRNPA2B1, GBE1, VCP, MOB3B, CAPZA1, CXCR4, TUBA4A, ALCAM
